Gene lists read by software from the paper's tables and supplementary files (Rummagene). Names were converted to human gene symbols, whatever the organism studied; row order is not kept.

Genes (9): CCL2, CCL11, CCL20, CXCL1, CCL4, CCL7, CCL3, CXCL10, CCL19
Column: 40478_2025_2002_MOESM2_ESM.docx-3-Chemokine_expression_in_the_brain; 40478_2025_2002_MOESM2_ESM.docx-4-

Paper: PMC12010587
